Paper: PMC13531628
Gene lists read by software from the paper's tables and supplementary files (Rummagene). Names were converted to human gene symbols, whatever the organism studied; row order is not kept.

Column: CPR-9999-e70273-s003.docx-0-Primer_List
Genes (17): ACTA2, CAV1, CXCL8, EPCAM, FOXJ1, GAPDH, IL6, KRT5, MUC5AC, MUC5B, PDPN, PECAM1, SCGB1A1, SCGB3A2, TNF, TP63, UCN3
